Paper: PMC8240026
Gene lists read by software from the paper's tables and supplementary files (Rummagene). Names were converted to human gene symbols, whatever the organism studied; row order is not kept.

Column: mmc2.xlsx-F3_7-Gene
Caption: Supplemental Table S1
Genes (1214): NOSIP MED12 RHOB BOP1 PNKP RPL4 MRPL19 GATC TNC UQCR10 PTBP1 RPS11 GLYCTK SIL1 AURKA FBXO11 NEMF CD99 GNAS BRAT1 KIF18A TOB1 CYP51A1 UBE4B GPS2 SNRNP200 SESN1 SECISBP2 TCAF1 PEDS1 SNX30 WNK1 MAF NES RPL18A NUMA1 DKC1 LAMA5 SCAF4 LONP2 EMC3 DNAAF5 SLC25A5 CCT8 SNTB2 GNAI3 SRP14 CAVIN1 HNRNPR NUCLEOLIN KDM1B DEGS1 NDUFA6 HEXB MED19 TKT HMGCS1 ADAM10 FAM50A TCF4 SLC25A13 SOX10 DNMT1 IER3 LBR MCM4 RFC4 YME1L1 ZC3H11A DAD1 PRDM4 TRMT1 METTL9 DIS3 QKI KLHL7 TMEM9B ATP6V0B VMA12 CBX6 PTGR3 KPNB1 AGK NDUFB9 CPNE8 TOP2B RTRAF URB1 DNAI3 AP1B1 UNC45A MED14 WDR19 PIK3C2A OGA TOPBP1 SPHK2 MICU2 SYNJ1 HNRNPLL MCM5 DEPTOR NCDN SELENOT TRIO DRG1 GREB1 NEDD9 DHCR7 ARFGAP3 IGBP1 RAN SF1 RB1 APOL1 PIK3R1 PDCD5 RBBP4 IBTK IGHMBP2 CSTF2T RPL30 TPX2 NOC3L ASAP1 CD59 MACROH2A1 HNRNPC SKAP2 PIR NHSL1 USP6NL ZNF335 RMP64 SERBP1 SEC11A MIMS1 QPRT XPO1 DDX3X UBQLN1 CEP131 MAP2K7 STRN CAST NAA20 CDC6 DCUN1D1 MACF1 BTF3 CPSF1 MSMO1 RIOK2 RCC1 RETSAT ATXN2L HLA-E POLR3G URGCP SSR4 CYC1 PTPRZ1 NPPC NUP205 TIMM17B XRCC6 SLFN5 FBXW11 H2BC5 UBR5 CAD DNTTIP2 MLANA NOL11 MOB1A PARP4 MYL6 COPS7A NCLN SND1 DAPK3 RAB34 BAG5 FERMT2 SRP68 GANAB GTF3C2 EEF1A1 WDR3 TMED2 ADCK5 LGALS3 AP1G1 PRPF8 RPS21 CCAR1 KANK2 GNB5 CMAS EIF2AK2 STMN1 ODC1 ATP2B4 ZBTB38 IQGAP3 ODF2 VPS33A TMCO1 ZEB2 TOMM22 HDAC10 USP22 RPS16 CHD4 ZYG11B SLC5A4 ATG9A HNRNPDL HNRNPA3 RPS17 LRCH3 NUDCD3 RBM23 SHCBP1 EIF2S3 PXK CDC5L UTP3 NOC2L COPB2 EIF3F GGNBP2 TIPARP CPN1 ANAPC1 DCAF13 STRN3 DDX10 FMN1 DCXR ACTL6A SCP2 KAZN BCAP31 TOP1 CFAP97 VAPB CCND1 PCNX3 ZNF777 EPS15L1 PMEL XPO6 SPRTN VEZF1 TRPV2 DDB1 HMG20B EP400 RRP12 KIF3A PLIN2 USP9X CNPY4 CLTC SF3A1 RPS3A LGI4 TRIM62 NUDCD1 SLC20A2 ABL1 RMC1 PABPC1 UEVLD YDJC GTF2H2 MDP1 TBC1D16 PSMB4 SDC3 HNRNPA1 AKAP1 ACBD6 IGF1 DCUN1D5 SNX19 DHX9 ELOC ENOSF1 PSMC1 MAGEE1 MTHFD2 GALNT2 RBM4 RAB3GAP1 CSMD1 NDUFC2 TTF2 INF2 DYNLL1 BLZF1 RHPN2 VAT1 TSC2 BORCS5 SPTY2D1 HEATR5A BRF1 SLC25A32 DENND5A COPS8 HTT REPS1 AIFM1 NCOR2 TSG101 CLASP1 HLA-B ESCO2 XRCC5 SUGP2 CENPB KIF5B TMEM147 TSLIG3A FLNA CCNDBP1 H1-10 CCT5 RTCB CTSD DDX56 GSPT1 RMDN1 PPP2R1B KDM1A BTD RRM1 GPR143 ABCF2 HSPA8 CIRBP BUD23 NONO AP5B1 NCAPD2 PDCD7 PSMC3 ZNF274 GIT2 CDK11B MAP3K6 ARFGEF1 EIF4B ANXA1 ZNHIT6 AAAS LIMCH1 G3BP2 ANKRD17 PHF20L1 MED23 PCNA CCT3 SEC14L1 ZNF280D DDX49 RRN3 TIMCC NUP160 MIF OTUD5 UGGT2 ATG13 WDR18 USP6 CPQ CTBP2 PRKAR1A FAM43A LYST GCN1 CCT7 IPO13 EXOC4 CLP1 RICTOR HIP1R NRIP1 EIF4G1 NBEAL1 HSPA4L PDE4B DAB2 INTS3 CDK5RAP2 FAM86B2 CPSF3 MAGEA12 NDN ATP6V1A MED6 JAK1 ABHD17B JRKL MTREX UBAP2L ZNF574 MESD PSMB8 CDK6 LPIN1 BTAF1 ZNF143 RPS5 ORC3 ATP2A2 CEP170B LPP WDR1 MON2 RINT1 RNF31 CT45A5 GAPDH PCBP2 PLK1 NEFL RSL1D1 RUVBL1 SNU13 ORAI3 VGF MYH10 MAP4K4 NAT10 COA3 G3BP1 LSM8 PKN1 COBL C20orf96 GNS MRPL41 RGS20 SRPX TMEM67 MAGEC2 ZFYVE16 SEPTIN4 PAICS DMTF1 POLR3D HDLBP CNOT2 KDM3B EIF5A RRBP1 ANKRD52 ELP2 SPTAN1 CUL2 ATP6V0D1 CUL1 ACTG1 CAND1 CHPF ZNF622 CAMSAP2 NFAT5 PSME3 ARID4B RAB11A PTBP3 ANP32E SLC22A31 PRRC2C NCKAP1L MYCBP2 AVL9 POLR3B RERE TCF12 NT5C3A HAGHL PARP1 VEPH1 AIFM2 ERCC6L SSH2 MYO1B NCBP3 POLR1C POMP RAB11FIP4 TRIP4 UTP4 NUP50 PNMA8A RPL18 FAM199X LPCAT3 ATP6AP2 ZFR PCGF1 CHCHD6 CTSE SGK1 CUL7 PTER MIDN RASA3 FASTKD4 XPO4 BCL9 PSMD7 HES1 DOCK1 AHCY PLEC MEGF10 IFT57 PGK1 UBE2T HNRNPAB HNRNPL CBLB UBE2A ABL2 CAPRIN1 FARP1 NFATC1 PDCD6IP VPS37A RPL12 UPF1 DDX52 OAS3 GTPBP4 CHID1 TFRC MSH6 SUMO2 DUSP14 ITGAV TANGO6 RNF114 WDR48 KLHL12 SNRPB2 MYO10 EMC1 TANC1 CLUH ATP5MF IFI30 ARHGAP11A TAOK1 HEBP1 SGO2 METAP2 HSF1 RBM28 SMU1 IFT172 RPL5 CA8 SLC2A13 TIMM17A NRF1 ABCA1 VMP1 CEP57 CELF2 TRIM44 SESN2 PSMA6 EMC2 EIF3D SIK2 KYAT3 HSPB1 NFE2L2 PUF60 PICALM ATP6V1C1 SMTN HK2 ASB6 TBK1 UBL5 SMC4 SEC61A1 GPM6B KMT5A SCOC TRPM7 SPCS2 SEMA4C BUB1B AP2B1 PFN3 RSU1 SPECC1L MET EEF2 TPP2 UBE2B FUBP3 NSMCE2 FBXW8 PSMD1 ATP6V1H NUP155 NEK6 ATP6V0A1 XYLB IK ATP6V0C TIMELESS COMMD8 SETD7 SLC38A12 GPN1 RNPEP RAB5C ARMC9 RPS19 ALYREF KIFC1 USP10 DNAJC15 DCTN1 YTHDF3 NDUFS5 YY1 APC GPKOW ATP5MK GRHPR DGCR6 TYR ANKRD40 SRPRA CTBS APOOL SREBF2 ATAD1 PANK2 PRR14L FANCI EXT2 CHMP4A TASOR MEN1 ATR ANKRD10 HEY1 BICD2 FTO USP16 ZNF292 NOL7 SRXN1 MSH2 RTTN PROS1 RAB5IF SDCBP SLC27A3 UBA1 AAK1 SLC4A1AP OCA2 ZNF326 DAZAP2 GPHN REXO5 ACTR2 LRIF1 DDX5 RPL29 KPNA2 CASKIN2 RASSF2 BTBD2 THEMIS2 CNN3 PYGB COX5A SYMPK WDR26 QSER1 GPX1 SCYL2 ATP5PF NDC80 HSP90AA1 ITGA4 CCDC14 WRNIP1 RPL3 CD109 TIMM23B FANCD2 CNDP2 SH3TC1 IGF2BP3 USP14 MORF4L1 IARS1 TIMM50 PUM3 PRELID1 TACC3 ADPGK CD99L2 GTF2H5 VPS35 CD36 MRPS7 PPIP5K1 UTP11 CD84 HIF1A COPA ATP1A1 METAP1 PWP1 SPTBN1 PSMD11 SHQ1 GDF15 TNKS SMC3 RPLP1 ISOC2 ARF3 ARCN1 NPC2 PSMD13 USP25 ATP6AP1 WASHC1 NQO1 TRPC4AP COPG2 TANC2 SRPRB ARHGAP35 ABI2 SNAPIN PKM RADIL FASN COPG1 HIGD1A MBOAT7 IST1 EHD2 EXOC6B B4GALT1 CXCR4 TXNDC5 GNB2 NAV2 PHB1 PABPC4 BZW2 NR4A3 NDUFA11 FRG1 ASH2L BLOC1S1 USP7 GMPR CDH19 FARP2 MAFK CCDC171 AMPD2 LRRFIP2 NCBP1 TRIM24 SCFD1 ARPC4 TTI1 EPS15 CSDE1 PELP1 VPS41 H4C1 BTBD9 HSPD1 FGFR1OP2 WRN PCLO VCPIP1 SLC1A5 CHD1 PPAT VIM ALDOA RPL13 PRCP UTP14A MITD1 SYNCRIP PRELID3B RRP9 RPN2 SLC38A10 YIF1A PHF3 CEBPZOS AAMP POLR3C TXNRD1 ZER1 GIPC1 RAD21 CEP250 MCM7 TXLNA RPL10A IMP3 PRUNE2 TRAF7 ACSL4 PSMB7 THOC2 TMEM98 CDK2 NELFCD MCM3 KIDINS220 POLR2C STXBP1 TOP2A ATOX1 ADAR LMO4 SKIC2 DTL FANCM SIGMAR1 RDH10 SLC12A9 NDUFB3 ANAPC16 DCTPP1 KIF2C MAD2L2 MTOR PEG10 RAB7A MAFG SQLE CCNB1 UQCC5 ARHGEF18 HIBADH EIF3CL PINX1 SAMM50 SENP5 TMEM43 CBX2 IAH1 EPB41L1 RPN1 PDXDC1 UBA6 NUS1 DLGAP4 GDI2 EFTUD2 INTS1 PCCB FAIM EIF4H TRRAP PES1 PSMD2 ABCF3 H3C1 CHCHD2 SNAI2 EIF4A3 RLIM MFSD12 GEMIN4 APOL2 GTF2I TSEN34 PSMD14 CYGB CGGBP1 KLHL21 AGPS KRTCAP2 KIF20B SECISBP2L RNF20 SEL1L TFAP2B CAPN3 SRP54 TXNL4A DROSHA APP PPP3R1 CHD6 PLRG1 NCK1 TELO2 ALG3 PLS3 KPNA1 KDM5B PNN SMYD3 RPS19BP1 CKAP5 HPS5 EXOSC4 MAP7D3 EXOSC6 VTI1B PAGE5 TLN1 MRPS24 TPP1 CFL1 STK17A NPLOC4 SNTB1 AARS1 TSC22D3 PCNX4 RPS3 RPS10 CCT4 CRTAP RABAC1 VPS13B MRPL44 PRPSAP2 ZBTB33 HSPH1 CLINT1 ZMYM2 SCARB1 HSD17B14 PPP6R3 VDAC2 CUL4B GMPS GNB1 PATZ1 SCD PFDN5 ANK2 TPCN1 GOLGA2 RPS7 SOAT1 MAPK6 UXT SLC35B3 ARHGAP12 GPATCH11 PSMB3 SEC23B THEM4 NOL6 INTS8 MITF RPS12 P3H4 OXER1 CCZ1B PET117 MLF1 PRAME TPCN2 GYG2 SARS1 PPP1CA APOO DHX15 SQSTM1 AZIN1 EXOSC2 HPS4 ZMYND8 COPS6 OGT TPR PPCDC ZNF827 ATP6V0A4 SNX18 ATRX INTS5 RPL19 TCF25 DYNC1LI2 SRP72 PRRC2B SH3BP4 RPS27A OPA1 PSMG1 PRPF19 EIF3E HADHA NOP58 NDST4 PM20D1 CHD8 ILF2 RPL13A PALM2AKAP2 RNF215 LRRK2 RNF213 WDR7 ITFG1 ZZEF1 PLOD3 SEPTIN2 TRIP13 TOP3B PFDN1 CD2BP2 WASHC4 DUSP7 SEM1 SLC75A1 TAP2 SON LIX1L SYNE2 ZMYM4 HYCC1 PICK1 FBXO32 FKBP15 HNRNPK TMED7 MED16 DENND6A GHDC CPSF2 FNDC3B CCNB2 CTNNB1 EIF3H OBSL1 SMC6 KATNBL1 ORMDL3 POGLUT3 CNOT9 ZMPSTE24 IFT27 YTHDF2 SHMT2 DUS1L RNF14 PRPSAP1 DYNC1H1 CREBBP SHMT1 PRKDC NRDC PEX26 LGALS3BP AQR S100A1 FARSA RPS8 CKS2 DCT CELSR1 ALG9 TIPRL RANBP2 FNBP4 CNOT1 PCBP1 UTP20 GPS1 METTL26 CCT6A CDC73 RNF6 RPL24 ADD1 OSER1 DSTN ROPN1B OS9 SPC25 CENPE RBM19 VPS29 ENTPD6 NSUN2 RAD50 STX18 FBXO28 LRRTM3 PLEKHH1 DYNC1LI1 DNASE1L1 SLC25A3 LAMTOR4 MRPL43 ZBTB40 ARSB RIF1 ACSL3 NIBAN2 APPBP2 TRIM2 GUF1 RPL7 MAGEB2 SRA1 MED20 PRKAG1 KIF11 NUP153 DHX57 TNPO1 PPFIA1 IFITM3 ZXDC FANCA IKBIP ZBTB7B AFG3L2 TMEM214 NOMO2 IFT81 RTKN GRINA CCT2 STT3A TTC28 HSD17B4 BRD2 CPAP TRAPPC2L SRRD SIAH1 SELENON TNRC6A NDUFB4 BBS5 RBBP5 FBXO21 TMEM69 NOP14 BACC1 SLC45A2 UBE2J2 TUBB WARS2 DNAJA1 RBM8A INTS13 SRRM2 PHRF1 PSMD8 RRP1 POP7 CCNI USF1 TIGD1 AKAP13 CDK12 GPNMB LMNA SUPT6H GTF2E2 ADAT1 AHNAK HEATR6 FKBP9 ETF1 NDUFB10 NOP56 EXOC2 INPP5F STEEP1 HNRNPA2B1 ETV4 POLR2B NDUFB7 STXBP3 SHC1 AP3M2 AXIN1 SLC23A2 PIGT RANGAP1 LDHA MYLIP SSRP1 SASH1

Column: mmc2.xlsx-F4_8-Gene
Caption: Supplemental Table S1
Genes (1788): BRAT1 PDIA4 SCP2 MCAM PPP3CB CREBBP KIFC1 AKAP13 HNRNPA2B1 NFKBIZ IFT27 USP7 FAM193A RRM1 ICAM1 DNTTIP2 MGST3 CAP1 NES TNPO1 PRRC2C BUB1B NR4A3 SUZ12 PLEC FBXW11 ZFC3H1 SLC45A2 NCKAP1L JADE2 UBA1 AVPI1 ATP13A5 TGFBR2 DDRGK1 ESRRA IFT172 KPNA2 DDX27 ERLIN2 IGF2BP3 POLR2A PDIA6 BABAM2 HERPUD1 HIP1R LGALS3BP PPP2R2A TSEN34 UXT ELF1 STRN3 FMR1 BOD1L1 RALA SPOCD1 NUP210 CCZ1B HSP90AA1 ANP32E LDHB HNRNPA1 WDR82 SND1 WASHC4 RPL5 MERTK SGK1 DAB2 MAF WASHC1 SHTN1 GOT1 SASH1 GAPDH ADGRL1 ASB3 KDM1A VTI1B ARHGAP35 PLIN2 TOP1 FERMT2 GATC AHNAK CETN3 WDR19 TAF4B RBM19 LSM12 TXNRD1 RPL35A ARFGAP3 SON TGIF1 HSD17B11 SEPTIN4 KDM1B SLC25A5 PAPSS2 PRUNE2 LIMS1 GEMIN4 CTU2 MAFA SPC25 APOO FLNA IFIT2 RBM34 MKI67 DDX56 AGAP3 PWP1 FNDC3A NUB1 RUNX3 MAFG GNB2 EXOC2 AURKA REPS1 TRAF7 TAF8 PRPF19 YWHAZ CDK6 SRPX POP7 DNAJB9 STXBP3 DEPTOR WWC2 CUL3 TUFT1 C19orf25 PACSIN2 QPRT PNMA8A CTNNA1 RSBN1L IMP3 SPECC1L BAG5 KDM5B UTP4 MED19 CELSR3 PLCG1 TNRC18 GMPR APOL6 TPP1 RPS3A HNRNPA0 IARS1 POLD3 KAZN LUZP1 MAP1B ZNF367 MACF1 MDC1 NPRL3 HELZ2 PSMC2 YIPF4 UCKL1 H1-0 CNDP2 TBC1D16 RAD54B ACOX1 PHRF1 GARS1 TOP2A SART1 SNRPB2 EPS8 STX18 CREB5 RPL26 POLR3G NCOA7 POLR2D SFMBT1 SMC6 SREBF2 PIGK MCM10 CHPF NSD1 NBN SMC3 NUFIP2 ARHGAP1 MOCOS COPS2 MINDY1 SCARB1 CUL7 UBR5 KPNA1 BTBD9 FNBP4 PES1 GOLGB1 GCN1 ATF2 ODC1 EXOC1 TOPBP1 CD74 DNAAF5 ZNF713 OPA1 UBE2T BRCA2 LAMB2 PRPF8 STK17A MCM4 AMOTL1 OSGIN1 A2M TIMM23B NAV2 BAG3 INTS6L PI4KA S100A6 RUVBL2 KHDRBS1 RPS17 DHX36 NCAPG ATF4 ZNF280D CD99 CRYZ CCT5 UQCC5 BRCA1 MRPS7 RBPMS KPNA3 SQSTM1 SOS1 SMC4 DST EIF2AK2 SLC38A4 CIRSR PSMB9 PSMC1 UBE2S MAD2L2 PTPRZ1 PLOD2 MSH6 SF3B3 HADHA AP5Z1 CDK2 TRIP4 RETSAT SEMA5A COPA SLC38A10 RFC4 PBXIP1 NDC80 USP11 GMPS MCL1 ZNF326 BICD2 NCAPD2 SSR4 DCUN1D1 S100PBP YTHDF2 SLC18A2 SBNO1 PSMB4 RRN3 VIM SUGP1 SYNE1 ICE2 RPN2 POLR3A HMG20B AARS1 RHOC CUL4B EPS15 HMCN1 SEC61A1 TMEM94 PSMA6 BTG1 TBX2 SLC1A4 MCTS1 GSS SPTBN4 STK39 GMNN ATP6V0D1 TRIM56 AP1B1 ATG7 ATR NSUN5 SRPRA ATP13A2 SDF4 MDM2 THEM4 CTTNBP2 RASD1 EMC2 DDIT3 WLS PAICS PSME3 DDX46 ZMYND8 CDC42SE1 SCMH1 TMEM214 RPL13 UTP3 CLSPN ZMIZ2 SETD7 RNF123 CMTR1 ALDOA TRIM27 NUP133 ZBTB7B SLC7A6OS CAVIN1 TRIM44 DNAJA1 CCDC93 MAGEF1 AURKB CCNF NUP153 MED23 WARS1 KIF20B RPL3 CHMP4A TGFBRAP1 PPP4R3B TMED3 HTT NACA FAM50A RPA3 EXD1 HSP90AB1 EXOSC4 TUBGCP2 HELZ GYG2 POLR1C SF1 SCFD1 USF1 LRRC1 H2BC5 CTNNB1 IMPDH2 RNF14 SKIC8 ZNF703 HCFC1 ACTL6A SPTAN1 AIM2 H4C1 KANK2 RAD21 ZER1 TAF2 CUL4A FANCC PIR GDF15 MAVS UHRF1 GPX1 ATP2B4 TMEM126B DNAH6 ABCF3 TYK2 RAB5C CCPG1 MYH11 AAAS DUS2 B4GALT1 ECD C6orf89 NAE1 DDOST RPL19 GPN1 ABCF2 SPEN OTUD7B EAF1 PCBP1 SECISBP2L NAPA MOB1A NIP7 BCAP31 CSNK2A1 MARCHF7 CNPY4 NOL7 ADPGK KIDINS220 HLA-DRA SPTY2D1 RNF114 PNN BACC1 TMC6 ADAR MLANA GOLGA2 LNPEP DDX3X TIMP1 SPTBN1 SLK PDXDC1 LMTK2 HES1 PSMG1 OSBPL10 CHAMP1 ATP2A2 PRKCSH DRG2 NUDCD1 DUSP4 ATRN H2AX SLC9D1 NEK6 PSMB3 TEX10 GEM APOL2 DDX24 SSRP1 APOBEC3B TRPC4AP CTSE CTBS NDUFC2 YPEL5 NCKAP5L SLC4A1AP PSMD14 KBTBD4 AZIN1 PXMP4 DEGS1 ZBTB33 LRRFIP2 IRF2BPL KRT18 NPLOC4 NAA50 CNOT1 SLC3A2 SLC75A1 SAMM50 RAB11A ZNF217 CPQ DDB1 CSDE1 AMPD2 PPIP5K1 ENTPD6 NCBP3 BCL6 ARHGEF10 CCT6A ETF1 ATP6V1A HLA-C NENF ITGAV GPS2 HEATR9 STK4 ROPN1B URM1 JUP GTF2E2 TNC MRPL43 AAMP NOB1 HEATR3 CCT7 BTAF1 ACBD6 SNAI2 BAZ1B TWF1 FRG1 HPS5 BATF2 RPL24 ZFYVE16 HIBADH IDO1 RBM12B NUP98 RMP64 LRRC58 HECTD1 PGK1 APP CDK5 COMMD8 GMDS WDR26 SNTA1 ARHGEF11 KIFAP3 EDRF1 TMEM164 VPS37B CASTOR2 CLIC4 PPP3R1 MTHFD2 IK ISOC2 RGPD8 MED6 ANKRD17 DUSP14 PCNA NPAT RCOR1 ACTR8 NOMO2 FLOT1 RNF215 SGCE CSK CHORDC1 TMED4 CRNKL1 MAP4K4 GIPC1 CNTNAP3B LGMN MED16 MEGF10 BIRC6 BTD TPRN ORC2 MAGEB2 MCC CASP2 PIEZO1 PIK3C2A SESN1 INPP5F CASKIN2 N4BP1 UNC45A MRPL41 DCTN4 FASN HSD17B14 MTCL2 ABL2 ITSN2 BRD4 MUC19 ATM PSMB6 MT-CO1 USP9X GDI1 MYL6 CFAP97 AKAP11 XIAP RCN1 DYNLL1 HDAC10 BRD2 CIAPIN1 SEC11A RPL30 EIF2B4 PDS5B PHF3 GJB1 RNF6 ORMDL3 APOBEC3D SUPT6H RPL32 KIF1B PROS1 APLP2 PPFIBP1 DYNC1LI1 MED12 LAMA1 NAT10 DUSP7 XPO6 EXD2 CLTC ECPAS HK2 FBXL19 CABLES1 INF2 SYNE2 FBXO8 MCM3 HNRNPM MRPL44 PIAS3 DSTN FAM50B PLXNB2 ESYT2 URGCP SLC25A3 RBM23 APEX1 GOPC CAND1 MYCBP2 RPL12 SLC1A5 NEFL STMN1 HDAC2 ANKH ALB TIMCC RPS9 SLX1A RINT1 ALYREF GTF3C2 CPNE8 CLP1 ETFB IFI30 FBXO11 DHX9 SNX4 CDR2 FERMT1 CENPK VDAC2 DCT HLA-DPB1 ELOC U2SURP PSMD2 FANCD2 KDSR SUPT7L ZNF428 ATOX1 PELP1 POLR3C NIPBL CCT4 CNOT2 PDCD2 EFTUD2 UTP11 GTF2H5 PRKAR1A SEMA4C VPS29 TGFB1 VAPB HSPH1 ADD3 MCM7 SPCS2 VPS37A TAF12 ITGB1 GGNBP2 CAPZA2 SERPINB6 IL13RA2 IFT81 GRHPR DCTN2 MKNK1 SERBP1 IST1 KTN1 VMA12 UTP25 NDUFB10 ZFR IGSF8 OTUD5 EIF4A2 HSPA4 LONP2 DDI2 CDC6 RPL13A TCF20 FAM111A CDC42EP1 TCP1 SNAPC2 OS9 DMTF1 DHCR7 KTI12 ZNF777 PPP1CB APOOL NOL8 SMCHD1 RPS7 GHDC CTSD NHSL1 TOP3B YWHAQ RAC3 COQ9 COPG2 POLR2F PUM1 DLGAP4 UPF1 CASK SIAH1 EEF2KMT NUMA1 ARF3 RASA2 UBE2B DSP WDR7 MAP7D3 VAT1 KMT5A EIF4G2 PARP14 SUPT5H ADAM10 NPM1 ATP1A1 DERA CYB5D2 TLN1 PATZ1 DCAF13 HS1BP3 KIF5B RPL6 COL4A5 PCBP2 ATP6AP1 GIT2 AIFM2 HSF1 CTNND1 LGALS3 HLA-DRB3 FNDC3B RPS5 TPR TRIM28 MIF SNRPA EHBP1 SUGT1 NBDY RAB34 SRRD NAP1L1 FAM199X LONRF3 HSPA8 ACTB GALNT2 EPHX1 DCUN1D5 KLHL7 ARFGEF1 PDE4DIP RUVBL1 NAA15 CLK1 MDP1 CAD MITD1 FADD CXCL1 MYLIP MIER3 RPL18A GSDMD EIF3CL ASAH1 FGFR1OP2 RPS16 SIGMAR1 PUF60 SNRNP200 TMEM69 CDC5L ARRDC1 EMC1 COBL NPL GTF2B INTS8 NUP58 RPS21 RPS19BP1 MYO9B SNW1 MRPL36 THOC5 PDS5A GCLM IGSF3 SF3A1 CPSF3 RNPEP MELTF NOP56 PCM1 APOL1 PDCD6IP CCND1 IGHMBP2 SLC35A3 PRDM4 IGBP1 CHD1L TFRC PPFIA1 MYOF ORC4 SMTN SCNM1 GZF1 ANXA2 TIMM50 GSPT1 RNF20 METAP2 PSMB8 NMNAT1 NCDN CMYA5 RPAP1 INTS1 SLC4A2 DERPC SACK1H GOLGA4 IL6ST HLA-DOA ERCC6L EHD2 DRG1 ACSL3 RSL1D1 IQGAP1 NFE2L2 USP28 ZSCAN20 HSPBAP1 NDUFS5 KIF20A QRICH1 COPS7A PRPSAP1 TYW2 PSMB7 SOX10 ASB6 ATP5MC2 TACC3 ISOC1 CHCHD10 ARHGEF2 CEP57 CSTF2T ZNRD2 SRRM2 DROSHA CTBP1 PTER EIF3B FASTKD4 RNF31 NDUFB7 XPO4 XPO1 MTOR SREBF1 RPL10A INTS4 TIPRL NCBP1 TRIM26 SENP5 ERN1 FIRRM EIF3M RAVER1 GPHN SELENOF HNRNPK NSD3 ZBTB7A PSMC4 AP2S1 TRAPPC2L CLIC1 CEBPB RB1 CHID1 TAX1BP1 APC RPL15 LSM8 RADIL PALM2AKAP2 DHX8 NCAPD3 PRKDC SNAPIN KCNK18 RPL4 CLASP1 PDK4 CUL2 RBM22 STK35 SIL1 SNX18 ODR4 INTS3 IMMT SNX8 RBM12 EEF1A1 RBM4 HEATR5B USP22 UBE2A TKT INO80E MED24 XYLB PYGB AIFM1 SLC2A13 MAP2K7 CNST ZNFX1 SEM1 CCT8 NCOR2 STK3 CDKN1A TNRC6A VTA1 RPL7L1 PUSL1 ARPC1B MON2 THEMIS2 RPL7 ENDOG UBAP2L CIB1 HNRNPR SPART INPPL1 MTPN ARPC4 PSMC6 LYST PDCD7 USP36 TYR CBX6 FANCI KIF22 ATP6V0A1 E2F7 ARHGAP12 RPL10 CPN1 METTL26 RBM14 MFSD12 USP16 PSMD8 C10orf90 PEG10 MIMS1 RPLP0 GTPBP4 TSG101 KRT10 DNMT1 SRP54 RIOK2 PKM NUP107 MYH9 CEP104 RMND5A SEPTIN2 ZNF318 MPP1 SFR1 FKBP9 RTCB KRT7 CBX4 CALD1 SPTLC2 MIDN SRPK1 LMNB1 NSMCE2 RNF213 TRIB3 PPIE CTNNBL1 PEX1 ST13 PRAME PFKM POLR3B SECISBP2 HNRNPL GTF2F2 WDR3 TAOK1 AHR AP3D1 UTP6 LMNA ZNF598 ZSWIM1 PIGH HLA-E MMP17 CAPN3 ATP6V1B2 KPNB1 BCL3 IKBIP RHBDD2 DHX29 OAS3 MAPRE1 XRCC5 ZHX3 RPS8 PLRG1 SSR2 TYRO3 KIF11 EIF3D PHB1 RPS10 RRBP1 ILF2 EPAS1 PEX26 CDC73 STAU1 ANKLE2 ATP6V1C1 TBCA ANKHD1 TASOR CNOT3 SSH2 RPTOR SFT2D2 CKS2 GMPPA MYH10 GREB1 DEPDC1B DAZAP2 PRR36 HDLBP C2 NCLN CHD6 UBXN8 NONO PUM3 COPG1 GPKOW ATP6V1H EEF1E1 HNRNPDL SCYL2 ITPRID2 ARMC9 NOC2L DCBLD2 SF3B1 VPS35 WNK1 MED20 ORC3 GDI2 LSS ARID4B CNKSR3 RRAGD EGR1 NDN HLA-DRB4 SEPTIN9 OXA1L DHCR24 TUBB GBP2 PSMD11 AKAP9 DNAJC10 EIF2B1 MRPS2 TARS1 URI1 CDK5RAP2 CENPF TSC22D3 PRELID3B PKN1 EIF4G1 NUP155 ABL1 L1CAM NOSIP TCTN3 PFDN5 TAF7L STXBP1 EIF3F ADGRG6 LAMTOR4 LIMCH1 TPX2 MSH2 ABCA1 EPB41L2 FKBP15 CAPN2 FBXO28 MSMO1 ABCD3 ARCN1 QKI ADAT1 GPM6B JPT1 PPP1R15A LARS1 TRIM2 BTBD6 TSNAX COPS6 G3BP2 TDG PAK3 PPP2R1A DNAJC15 TRIM23 YME1L1 ARMH3 RANGAP1 KRT9 ZFP36L2 TMEM147 RPN1 TTF2 NMRAL1 IPO8 LYPLA2 CCAR1 ITGA6 TCF25 TXNDC12 IDH1 MRPL19 UEVLD RPLP1 MAP3K7 ANK2 PANK2 MAU2 PEDS1 ORC5 COMMD6 ZNF746 MAFF RAN WDR44 SH3D19 SOS2 SNX9 PABPC1 SPRYD7 LRCH3 AKAP12 RAB7A NEDD9 PET117 BAG6 HEY1 GANAB PRCC HGH1 MAPK6 FTO NDUFA11 EP300 UQCRFS1 CEP131 VDAC1 RAB5IF TXNL4A B3GNT2 NELFCD TPP2 BAZ2B EXOSC2 RAI1 IL1RAP SVIL PCCB ZNF562 G2E3 SNTB1 NT5C3A COPZ1 PRRC2B ATP6V1D RIC8A VCAN SLC35B3 IFITM3 BRF1 DENND10 PDCD5 YY1 ORAI3 PIK3R1 CFL1 RAB32 ACSL4 ZNF335 SPTBN2 CDK11B USP3 FARP2 PICALM ETV4 ATP6V0C SLC12A9 TANGO6 BOP1 POP1 SLC39A10 YWHAH EXT2 ESF1 RBM8A ATG13 VPS13B TMED10 GOSR1 HLA-DPA1 RNF40 UBL5 EXOC4 BCHE NQO1 METTL1 CAST TMCO1 DENND6A SIK2 REV3L KDM3B RIPK4 CCT2 USP19 SLC23A2 CLINT1 AGPS AP2B1 ELOB ATF7IP TRIO RSU1 NRDC NUCLEOLIN PAGE5 AVL9 TRIP12 NSD2 DCLK3 ZNF445 GTF2I ACOT8 FABP5 MCM5 JMJD6 TANC2 PNKP PTGS2 PARP4 HSP90B1 KRT1 CDC16 HNRNPU GPAA1 SCRIB RAD50 REEP3 PLEKHG2 MLF1 KRT8 COPS8 CCNDBP1 EIF4ENIF1 GNB5 UBE2Q1 EIF2AK1 KRTCAP2 PTBP3 TOP1MT RIF1 MRFAP1 RGS10 TBK1 SRA1 SLC35F6 PLK2 COPB1 SLC25A32 ELP2 INTS13 TCAF1 VWA8 ATP6V0A4 SCOC YIF1A MRM2 DCAF1 MT-ND6 CEP350 EIF4B ZNF451 RBM27 TANC1 PARP9 WDR18 LMO4 HNRNPC TOP2B PSMD7 LPP FZD1 LDHA SNRPC PSIP1 ZC3HAV1 ZMYM2 BLOC1S1 STAT5A UCK1 EEF2 EIF4A3 USP10 GHITM HEBP1 PRR14L TMED7 NRF1 IFT57 CHD1 MDGA2 ARHGAP11A MTRF1L SRP68 ARMCX1 PKN2 SACS DDX6 SLC5A4 EMC3 RUNDC1 HDAC7 COG5 RTRAF BBS5 CHD4 RERE NUS1 ERGIC3 EIF5A MIS18A PHF20L1 MPDZ HEXB NOC3L ELAVL1 DAPK3 DUSP5 DKC1 SETDB1 FUBP3 UGGT2 POLD2 SYNRG PCBD1 PIGT DHX33 DCTN1 NUP62 SCARA5 ANKRD44 POLDIP3 TMEM67 CSE1L TACC1 CRYBG3 PTGR3 DDX23 NUF2 ZNF407 ZNF106 PM20D1 EXOSC6 ALG3 ASCC3 SLC25A13 RDH10 ESCO2 ALG8 DHX15 PMEL CCDC85B PDRG1 WWTR1 SRP72 GPR158 CASP4 ASNS TCF7 CIITA SHC1 RRM2 CEMIP2 CYP51A1 DYNC1LI2 SEC23B SOAT1 CUL1 TCF12 NSUN2 NDUFA13 KARS1 CDK5RAP1 AXIN1 BBX PPCDC SEC14L1 LPCAT3 PLEKHH1 ZBTB38 CENPE CD59 ATXN2L TRPV2 ACD IFI16 GTF3C5 HUWE1 NUP160 SCAF4 CHFR ZNF143 VPS52 RBM28 BTN3A2 BCAN ASPSCR1 CLUH HNRNPAB POGLUT3 DDIT4 PPP1CA ANAPC1 UBAP1 NEMF GSTO1 ZWINT NUP205 YTHDF3 APOC3 COMMD9 CTTN EIF3H KAT14 HMCES DIP2B LIG3 EXOC6 RPS29 TXLNA MARS1 CDKAL1 PLAGL2 SUMO2 PPP6R3 PCGF1 NFKBIB MICU2 EXOC6B HNRNPD CHCHD6 RIDA MT-CO2 CCNI HNRNPLL BAZ2A DNHD1 SCD TXNDC5 POLR2C UBAC2 ZNF670 SUPT16H PRELID1 MYO10 ZNF609 DUS1L MED13 MAP4 SPAG9 ATXN10 FBXO21 TBL1XR1 DVL2 FAIM IPO5 CIRBP RASSF8 SKIC2 COX5A CCNB2 METAP1 ASH2L CYP1A1 TAP1 TRRAP SRPK2 KEAP1 GPR143 SORD EIF2S3 PSMC3 NDUFA6 HSPD1 RPL35 DYNC1H1 TRIM22 CYGB CCT3 SASS6 C5orf15 CDH19 EXOSC10 GRB2 TPCN1 NARS1 SFPQ CLIP1 OSER1 IL1B RBBP4 RMC1 TIPARP TUSC3 SEL1L3 H3-3A LZTS2 ROCK2 CCNB1 SH3TC1 NDUFAF4 DENND11 ALG11 SNTB2 FBXO32 BCL9 CLPTM1 FAM8A1 PLS3 ZNF343 SYNCRIP ASPH OGA TJP1 P3H4 POMP RPS3 CMAS SARS1 UBR4 APPBP2 RBBP5 IFI35 CUX1 MAGEE1 PLEKHA5 PINX1 POPDC1 ERBIN SMU1 RHPN2 MZT2B GET3 HIF1A CIT RRP1 TAP2 C9orf78 TRIM24 DDX10 SRXN1 FN1 STAT1 SDCBP HLA-A PTBP1 ATP6AP2 VCPIP1 OBSL1 VPS53 KANSL3 CAPRIN1 DNAJB1 DCAF11 LRIF1 BTF3 CAPN7 EIF4H PABPC4 BAP1 GGA2 ZYX COA3 FLNB BZW2 KYAT3 SDC3 SEPTIN7 G3BP1 CEBPZOS CRTAP STT3A TRIM62 PRC1 HIPK1 KDM5A CBX2 TRIT1 MAGEC2 BPTF ARHGEF18 RABAC1 ASCC1 HNRNPA3 BRAF TP53 GNAS ZXDC DYNLRB1 DRC4 WDR1 DDX52 MICB DNAJB12 CDK12 MBOAT7 ZNF638 COPB2 NBEAL1 STAB2 DDX5 BUD23 MGAT5 VCP MET FBXL18 AQR SPAG7 TTC21B LARP4 STEEP1 AHCY IER3 NFAT5 KPNA4 XPO5 OCA2 SPTLC1 HPS4 UBA6 GNB1 CDC20 DYNC1I1 AKAP1 NAA20 STRN IWS1 SMPD4 RNF4 OGT RPS27A OSMR TWF2 NUP50 RNF19A PITPNB VMP1 CEP170 HLA-B SHCBP1 TSLIG2 EEF1G EIF3A TUBA1B SRPRB PPM1D KRT2 ATAD1 PSMA5 THOC7 ASRGL1

Column: mmc6.xlsx-Sheet1-Unnamed_3
Caption: Supplemental Table S5
Genes (107): ITSN2 GSK3A RPL35A SOS1 SHC1 TGFBR2 YES1 PLD3 CAV1 KRT81 EPHA2 CDKL5 PXN PSMA2 NCK1 TBCB CDK2 TNS2 HSP90AA1 DYRK1A SLC4A2 PIK3R2 WASL RPL15 APP SLC38A2 HIPK3 TYK2 PKM MYH9 SHB ARHGAP35 CAVIN1 TNS3 BCAR3 GAB1 RPL3 CILK1 LAPTM4B ANKS1A KIRREL1 ACLY ALB RPL10A ADAM9 EEF1A1 BCAR1 ABL2 LDHB PIK3R1 STAT3 INPPL1 STXBP3 HIPK2 ANXA2 DENND2B PALS1 AXL CRIP1 LDHA MPZL1 MAPK14 NEDD9 EPHA7 STX4 ITGB1 C5orf15 KRT18 LPP SLC41A2 MAPK1 LTF PGAM1 ALDH1A1 GIT1 TNS4 STAT5B VCL TMEM106B ENO3 TLN1 ANTXR1 CTNNA1 TXNRD1 KRT8 CRKL RAB8A PRAG1 PKP3 G6PD PARD3 VIM MAPK7 PTK2 APLP2 EGFR ATP1A1 DYRK3 LYN DDX3X PEAK1 PRP4K DYRK2 CRK PTPN11 TNK2 MAPK3
